Paper: PMC5424399
Source: Rummagene, which extracts columns of genes from supplementary tables. Genes are given as human symbols even where the study used another organism, and not in the table's order.

Column: 12986_2017_185_MOESM1_ESM.docx-1-Unnamed_0
Genes (7): SERPINE1, CRP, CCL2, NPPB, ADIPOQ, RETN, LEP
